Paper: PMC8298863
Source: Rummagene, which extracts columns of genes from supplementary tables. Genes are given as human symbols even where the study used another organism, and not in the table's order.

Column: fphar-12-707776.nxml--Target
Caption: 2016; Hwang et al., 2018. Dysregulation of miRNAs is strongly associated with UC development (**Table 2**)  Differentially expressed miRNAs and its targets in UCDIP1, MDM2, CREBBP, BRCA1NLRP3TissueLB1RAD51BTG1Tissue, bloodSnailSTAT6A3ARPDCD4GP130, IKKα, IKKβ, TNFR2IL1R1AFTPHIL17RDIL13RA1
Genes (11): ADORA3, AFTPH, BTG1, CKAP2, IL13RA1, IL17RD, IL1R1, NLRP3, PDCD4, RAD51, STAT6
